Gene lists read by software from the paper's tables and supplementary files (Rummagene). Names were converted to human gene symbols, whatever the organism studied; row order is not kept.

Genes (215): ABR ADAMTS4 AGPAT1 AKAP12 APLP1 APOL1 APOL3 APOL6 AQP1 ARL4D BASP1 BID BIRC2 BIRC3 BTG3 C19orf33 C1R C1S C2CD4B CAB39 CALM1 CAVIN3 CBR3 CCL2 CCL5 CCM2L CCND3 CEBPD CGNL1 CISD1 CLDN14 COPZ2 COTL1 COXFA4L3 CRACR2B CRIP2 CSF1 CSF2 CSF3 CTHRC1 CTSS CX3CL1 CXCL1 CXCL10 CXCL2 CXCL3 CXCL5 CXCL6 CXCL8 DNAJB4 DRAM1 DSE DTX3L EBI3 EFNA1 EPHX1 ESM1 ETV7 F2RL1 FGFR1 FGFRL1 FLOT1 FUT8 GBP4 GGH GINS4 GJA5 GPR137 GPR68 GRINA HACD1 HCFC1R1 HDGF HEBP2 HEG1 HERC6 HMGA1 ICAM1 IER3 IFIH1 IFIT3 IFNGR1 IKBKE IL15RA IL18R1 IL32 IL4I1 IRAK2 IRF1 ISG20 ISYNA1 ITGA2 ITGAV ITGB4 ITPK1 JAG1 JAG2 JAK3 JUNB KCNN4 KCTD12 LAMC2 LGALS9 LIMA1 LIPG LMNA LPCAT2 LPXN LTC4S MAFF MGP MOBP MPZL1 MRAS MRPL14 MT2A MX1 NAMPT NAV3 NECAB2 NFE2L3 NFKB1 NFKB2 NFKBIA NFKBIB NFKBIE NFKBIZ NINJ1 NXN OASL OCIAD2 OPTN P2RX4 P4HTM PARP12 PARP14 PDLIM2 PDLIM4 PECAM1 PI3 PIEZO1 PIR PLCD3 POU2F2 PPP1R14A PPT2 PRR7 PSMB10 PSMB9 PSME1 PSME2 PTMS PTPRG PTPRK RAC2 RAMP2 RELB RHBDF2 RIN2 RIPK2 RND1 ROBO1 S100A3 SBNO2 SCARA3 SDC4 SELE SELENOM SELENOT SERPINB8 SHFL SLC11A2 SLC15A3 SLC2A6 SLC48A1 SLC7A2 SLCO4A1 SMAD3 SNTA1 SORBS2 SP100 SP110 SPHK1 SPOCD1 SPPL2A SPTAN1 SQOR SQSTM1 ST6GAL1 STARD10 STX11 TAP1 TAP2 TAPBP TIFA TIPE3 TMEM154 TMEM217 TNFAIP3 TNFAIP6 TNFAIP8 TNFRSF9 TNIP1 TNIP3 TRAF1 TRAF3 TRIO TSPAN18 TXNIP VCAM1 VPS37C YIPF5 YPEL5 ZC3H12A ZNF467
Column: 10753_2024_2208_MOESM9_ESM.xlsx-HAoEC_24_Spike-X

Genes (352): ABR ADAMTS4 ADGRL1 ADIRF AGPAT1 AKAP12 ANO9 AOPEP APOL1 APOL3 APOL6 AQP1 ARHGAP22 ARL4C ARL4D ARMC9 ART4 ASRGL1 ATF5 ATOH8 BCL3 BCL6B BDNF BEX3 BID BIRC2 BIRC3 BPGM BTG3 BTN2A2 C19orf33 C2CD4B CAB39 CALM1 CAPN5 CAVIN1 CAVIN3 CBR3 CCDC102A CCL2 CCM2L CCND3 CD47 CDK6 CDKN2A CDKN2D CFH CGNL1 CHST2 CITED4 CMTM8 CNDP2 COLGALT1 COPZ2 COTL1 CRACR2B CRIP2 CRYAB CSF1 CTHRC1 CTSK CTSS CX3CL1 CYB5A CYLD DAXX DENND11 DHRS7 DIPK1B DNAJA1 DNAJB4 DNPH1 DRAM1 DRAXIN DSE DTX3L DUSP4 E2F7 ECH1 EFNA1 EPAS1 EPS8L1 ERO1A ESM1 ETV7 F2RL1 F2RL3 FABP5 FAM110A FGFR1 FGFRL1 FLOT1 FOSL1 FOXP1 FRY FUT8 GADD45GIP1 GBP4 GFOD1 GGH GJA5 GNAI2 GPER1 GPR137 GPR176 GPR68 GPX4 GRB10 GRINA HACD1 HCFC1R1 HDGF HEBP2 HEG1 HMGA1 ICAM1 ID1 ID2 IFIH1 IFNGR1 IFNGR2 IKBKE IL15RA IL32 IL4I1 IL4R IRAK2 IRF1 ISG20 ITGA2 ITGAV ITPK1 ITPR1 JADE1 JAG1 JAK3 JUNB KAT7 KCNN4 KCTD12 KIF13A KIFC3 KLF7 KLHDC8B KLHL21 KLHL5 LAMB3 LGALS3 LGALS9 LHFPL6 LIMA1 LIMD2 LIMS1 LMCD1 LMNA LOXL2 LPCAT2 LPXN LTA4H LTC4S MAFB MAFF MARCKS MCAM MEX3D MGARP MGP MIDEAS MLLT1 MOBP MPZL1 MPZL2 MRAS MRNIP MRPL14 MSANTD3 MT2A MTSS1 MX1 MYLK MYO10 MYO6 NAV2 NAV3 NCK1 NECAP2 NEURL3 NFE2L3 NFIB NFKB1 NFKB2 NFKBIA NFKBIB NFKBIE NINJ1 NOTCH2 OAS3 OCIAD2 OPTN OSGIN1 P4HTM PALMD PANX1 PAPLN PARP12 PARP14 PCMTD1 PDCD1LG2 PDGFB PDLIM2 PECAM1 PFKFB3 PGF PIEZO1 PIK3CD PIM3 PLA2G4C PLAU PLCD3 PLEKHA1 PLTP PMEPA1 PML POU2F2 PPP1R14A PPP2R1B PPT2 PRCP PRICKLE1 PRR7 PRXL2B PSMB10 PSMB9 PSME1 PSME2 PTMA PTMS PTPN2 PTPRB PTPRG PTPRK RAB32 RAI14 RANGAP1 RELA RELB RELL1 RGS4 RHBDF2 RHOB RIN2 RIPK2 RNASE1 RND1 RNF144B RNF41 ROBO4 RRM2 S100A3 SAMD14 SAMD4A SBNO2 SCARA3 SDC4 SELE SELENOM SERPINE1 SH3RF3 SHFL SIK2 SLC15A3 SLC27A3 SLC2A6 SLC35F2 SLC40A1 SLC7A2 SLCO2A1 SLCO4A1 SMAD3 SMARCD3 SMTN SNN SOX12 SOX4 SPHK1 SPPL2A SPTAN1 SQLE SQOR SQSTM1 ST6GAL1 ST8SIA6 STAP2 STARD10 STING1 STX11 SYNE3 SYNJ2 TANK TAP1 TAP2 TAPBP TAPBPL TCF4 THBD TIFA TIPE1 TIPE3 TMEM14C TMEM154 TMEM217 TMEM38A TNFAIP2 TNFAIP3 TNFAIP8 TNFRSF10B TNFRSF14 TNFRSF9 TNIP1 TNIP2 TNS2 TP53 TRAF1 TRAF3 TRIM47 TRIM56 TRIO TSPAN18 TSPAN9 TUBA4A TXNIP UBE2Z VASN VCAM1 VIPR1 VPS37C WARS1 WASF2 WDFY1 XPC YIPF5 YPEL5 ZC3H7B ZCCHC24 ZDHHC14 ZDHHC2 ZFP36L1 ZNF267 ZNF467 ZNF71 ZNRF1 ZSWIM4
Column: 10753_2024_2208_MOESM9_ESM.xlsx-HAoEC_24_TNF-X

Genes (20): BCAM C1R C1S CCL2 CRACR2B CXCL2 ICAM1 IFI27 IFI6 ISG15 LAMC2 LTBP4 OPTN POSTN RALA S100A11 SERPINE1 SLC6A6 SMAD6 TAPBP
Column: 10753_2024_2208_MOESM9_ESM.xlsx-HAoEC_96_Spike-X

Genes (320): ABI3BP ABTB2 ACTC1 ACTR3 ADAR AGPAT2 AKAP12 ALCAM ANKH ANKRD1 ANO9 APOL2 APOL3 APOL6 APOLD1 ARHGAP23 ARHGAP4 ARID5A ATF5 ATP6V1A ATP6V1B2 AZIN1 B2M BACE1 BEX3 BIRC2 BIRC3 BMAL2 BST2 C1R C2CD4B CAB39 CASKIN2 CCDC68 CCL2 CCL3L1 CCL3L3 CCL5 CCN1 CD34 CD44 CD47 CD58 CDKN2B CEBPD CH25H CITED4 CLDN14 CMPK2 CNDP2 COTL1 COXFA4L3 CRIP2 CSF1 CSPG5 CTHRC1 CTSS CX3CL1 CXCL1 CXCL10 CXCL2 CXCL3 CXCL6 CXCL8 CYB5A DDAH2 DDX60 DDX60L DESI1 DHX58 DKK1 DKK3 DNAJA1 DOCK10 DRAM1 DRAXIN DSEL DTX3L EBI3 EDN1 EIF2AK2 EIF2B3 EPAS1 EPSTI1 ERAP1 ERAP2 EXOC3L1 F2RL1 FABP5 FADS3 FCN3 FGF5 FGFR1 FGFR3 FKBP1A FLNC FLRT2 FNDC3B GBP1 GBP2 GBP4 GGH GINS4 GNG5 GPER1 GPX3 GRAP GRINA GRPEL2 GSDMD GYPC HACD1 HAPLN3 HELZ2 HERC6 HLA-A HLA-B HLA-C HMGA1 HYAL2 ICAM1 IFI16 IFI35 IFI44L IFI6 IFIH1 IFIT1 IFIT2 IFIT3 IFIT5 IFNGR1 IFNGR2 IGF1 IGFBP4 IKBKE IL15 IL15RA IL32 IL4I1 IRAK2 IRF1 IRF7 ISG15 ISG20 ITGA2 ITGAV ITGB4 JAG1 JAK1 JAK3 KIAA1671 LACC1 LACTB LAMB3 LAP3 LGALS1 LGALS3 LGALS9 LIMS2 LMCD1 LOXL2 LPCAT2 LPGAT1 LTA4H LY6E MAF MAFF MAMDC2 MARCKS MFSD12 MLLT1 MMP10 MOV10L1 MPZL1 MSC MT2A MX1 MX2 MYD88 NAA50 NEURL3 NFE2L3 NFKB1 NFKB2 NFKBIA NFKBIE NFKBIZ NHERF2 NID1 NINJ1 NLRC5 NMI NOTCH1 NQO1 OAS1 OAS2 OAS3 OASL OGFR OPTN OR2I1 OSGIN2 P2RX4 P4HA2 PAPLN PARP10 PARP12 PARP14 PARP9 PDCD1LG2 PDK3 PDLIM2 PDLIM4 PECAM1 PHLDA2 PI3 PIEZO1 PITPNC1 PLA1A PLAT PLCD3 PLEK2 PLEKHO1 PLPP1 PLPP2 PLSCR1 PMAIP1 PML PNPT1 POU2F2 PREX1 PRICKLE1 PRR7 PRSS23 PRXL2B PSMB10 PSMB8 PSMB9 PSME1 PSME2 PTGS2 PTMA PTPRB PTPRK RAC2 RALA RAMP2 RANGAP1 RASGRP3 RCN1 RELB RFLNB RHBDF2 RIPK2 RNF213 ROBO4 RSAD2 SAMD4A SAMD9 SAMD9L SAMHD1 SBNO2 SDC4 SELE SELENOM SERPINE1 SHFL SLC15A3 SLC25A28 SLC2A6 SLC43A3 SLC6A6 SLC7A2 SLCO2B1 SP100 SP110 SPNS2 SPPL2A SPTAN1 SQOR SQSTM1 ST6GAL1 STAC STAP2 STARD10 STAT1 STING1 TAP1 TAP2 TAPBP TBC1D8 THEMIS2 TIPE1 TMEM120A TNFAIP3 TNIP1 TPM1 TRAF1 TRIM14 TRIM21 TRIM22 TRIM25 TRIM47 TRIM69 TSC22D1 TSC22D3 TSPAN11 TUBA4A UBE2L6 UNC5B UROD UTP25 VCAM1 VGLL4 WARS1 XAF1 YIPF5 YPEL5 ZC3H12A ZFP36L1
Column: 10753_2024_2208_MOESM9_ESM.xlsx-HPMC_24_Spike-X

Genes (342): ABCG1 ABR ABTB2 ACTC1 ACTR3 ADAMTS9 ADGRL1 ADGRL2 AKAP12 ANKH ANKLE2 ANO9 ANP32A ANXA1 AOPEP APOL3 APOLD1 ARHGAP23 ARHGAP4 ARID5A ARL15 ART4 ATF5 ATP2B4 ATP6V1A AZIN1 B2M B4GALT1 BACE1 BCL3 BCL6B BDNF BEX3 BID BIRC2 BIRC3 BMAL2 BMP2 BPGM BTN2A2 C1orf74 C2CD4B CASKIN2 CCDC68 CCL2 CCL5 CCND3 CD47 CD58 CDC25B CDC42EP5 CDKN2B CITED4 CLDN14 CLEC1A CLIC4 CMTM8 CNDP2 COLGALT1 CORO1C COTL1 CRACR2B CREB3 CSF1 CTHRC1 CTSS CX3CL1 CYB5A DENND11 DIPK1B DLC1 DLL4 DNAJA1 DNAJB4 DOCK10 DRAM1 DRAXIN DSEL DUSP4 E2F7 EFNB1 EFNB2 EGFL7 EMCN ENKUR EPAS1 EPHB2 ERAP2 ERO1A ESM1 F2RL1 F2RL3 FABP5 FADS3 FAM110A FAT1 FGF5 FGFR3 FKBP1A FLNC FLOT1 FLRT2 FOXC2 FRMD6 FUT8 GBP1 GFOD1 GGH GJC2 GMPR GNAI1 GNG11 GPER1 GPR137 GPR37 GPR68 GPX4 GRB10 GRINA GRPEL2 GYPC HACD1 HAPLN3 HDGF HEG1 HLA-A HLA-B HLA-C HMGA1 HPCAL1 HRCT1 ICAM1 ID1 ID2 IFNGR1 IFNGR2 IGFBP4 IKBKE IL15RA IL32 IL34 IL4I1 IL4R INKA2 IRAK2 IRF1 IRF6 ISG20 ITGA2 ITGAV ITGB4 JAG1 JAG2 JAK1 JAK3 JPH4 JUNB KAT7 KIF13A KIFC3 KITLG KLF2 KLHL5 LACC1 LACTB LAMB3 LAMC2 LGALS1 LGALS3 LGALS9 LIMD2 LIMS1 LMCD1 LOXL2 LPCAT2 LPL LTA4H MAF MAFF MAP1S MAP2K3 MAP3K6 MARCKS MLLT1 MMP10 MPZL1 MRPL14 MSANTD3 MT2A MTSS1 MYO10 MYO6 NAA50 NAV3 NECAP2 NEURL3 NFE2L3 NFKB1 NFKB2 NFKBIA NFKBIE NHERF2 NID1 NINJ1 OPTN OR2I1 OSGIN2 PAPLN PARP12 PARP14 PDCD1LG2 PDGFA PDK3 PDLIM2 PDLIM4 PECAM1 PFKFB3 PGRMC2 PHLDA2 PIEZO1 PIK3R3 PIM3 PITPNC1 PLA2G4C PLCD3 PLEKHO1 PLLP PLPP2 PMAIP1 PMEPA1 PML POU2F2 PPP1R14A PPP2R1B PPT2 PRCP PREX1 PRICKLE1 PRKAG2 PRR7 PRSS23 PRXL2B PSMB10 PSMB8 PSMB9 PSME1 PSME2 PTGS2 PTMA PTPRB PTPRK RAB32 RAI14 RALA RAMP2 RANGAP1 RASGRP3 RELA RELB RELL1 RHBDF2 RHOB RIN2 RIPK2 RND1 RNF24 ROBO4 S100A3 SAMD14 SAMD4A SDC4 SDCBP SELE SELENOM SEMA3D SERPINE1 SH3RF3 SIK2 SLC2A6 SLC35F2 SLC41A1 SLC6A6 SLC7A2 SLCO2B1 SMAD3 SOX4 SPHK1 SPPL2A SPTAN1 SQOR SQSTM1 STAP2 STARD10 STING1 SYNJ2 TANK TAP1 TAP2 TAPBP TBX1 TCEAL9 THBD TIFA TIMP2 TIPE1 TIPE3 TMEM100 TMEM120A TMEM217 TNFAIP2 TNFAIP3 TNFAIP8 TNIP1 TNIP2 TRAF1 TRAF2 TRAF3 TRAM2 TRIM37 TRIM47 TRIO TSC22D1 TSC22D3 TSPAN18 TSPAN9 TUBA4A TXNIP UBE2L6 UCK2 VCAM1 VDAC1 WARS1 WDFY1 YIPF5 YPEL5 ZDHHC14 ZFP36L1 ZNF267 ZNF467 ZNF71 ZSWIM4 ZYX
Column: 10753_2024_2208_MOESM9_ESM.xlsx-HPMC_24_TNF-X

Genes (17): COL8A1 CTSS EMP3 FAM107A HLA-A HLA-B HLA-C HMGA1 IL32 LAMC2 LOXL2 LTBP4 PAPLN PLTP PRSS3 TAPBP TFPI2
Column: 10753_2024_2208_MOESM9_ESM.xlsx-HPMC_96_TNF-X

Genes (33): APLP1 APOL3 ATF3 B2M BST2 CCL2 CCL5 CTSS DDIT3 HAPLN3 HLA-A HLA-B HLA-C ICAM1 IFI27 IFI6 IFIT1 IFIT3 IFITM3 IL32 IRF1 ISG15 LGALS3BP LGALS9 LOXL2 LTBP4 LY6E PAPLN PKM TAPBP TFPI2 TNFRSF10D TSPAN11
Column: 10753_2024_2208_MOESM9_ESM.xlsx-HPMC_96_Spike-X

Paper: PMC12336097
